Paper: PMC12648971
Gene lists read by software from the paper's tables and supplementary files (Rummagene). Names were converted to human gene symbols, whatever the organism studied; row order is not kept.

Column: mmc2.xlsx-GSE76882DEG-GSE76882_DEG
Genes (355): ABCC2, ACKR1, ACOX2, ADA2, ADAMDEC1, ADGRV1, ADH6, AFM, AGR2, AGR3, AGXT, AGXT2, AIM2, ALB, AMDHD1, ANGPTL3, APOH, APOM, AQP11, ARHGAP15, ARHGAP25, ARHGAP30, ARHGAP45, ARHGAP9, ARL4C, ARPC1B, ASB9, ATP6V0D2, ATP6V1C2, ATP6V1G3, AZGP1, BCL11B, BCL2A1, BIRC3, BPHL, C16orf54, C1QB, C1QC, C1R, C1orf162, C3, CALB1, CALHM6, CALML3, CAPN3, CARD16, CASP1, CCL19, CCL2, CCL4, CCL5, CD1C, CD2, CD247, CD27, CD3D, CD3G, CD48, CD52, CD53, CD69, CD8A, CDHR5, CLEC10A, CNDP1, CORO1A, CP, CPA3, CRHBP, CRIP1, CRYAA, CSF1R, CSF2RB, CST7, CSTA, CTHRC1, CTSS, CTSV, CTXN3, CXCL1, CXCL10, CXCL11, CXCL13, CXCL16, CXCL2, CXCL6, CXCL9, CXCR4, CYP2B6, CYP3A7, CYP4F2, CYTIP, DAO, DCXR, DDC, DHDH, DIO1, DMGDH, DNAJC12, DNMT3L, DOCK2, DPEP1, EGF, EGR1, ELF3, EMB, ENPP6, EOMES, ERAP2, ERFE, ERICH4, ETNPPL, EVI2A, EVI2B, FABP1, FAM151A, FCER1G, FCGR1A, FCGR2A, FCGR2B, FCN1, FGB, FGR, FKBP11, FMO4, FOLH1, FPR1, FTCD, FXYD5, G6PC1, GABBR1, GABRP, GBP1, GBP2, GBP5, GC, GGACT, GGT6, GIMAP2, GK, GK3, GLIPR1, GLYATL1, GMFG, GPC5, GPR171, GPR183, GPT2, GZMA, GZMB, GZMH, GZMK, HAO2, HCLS1, HCST, HEPACAM2, HIBADH, HLA-DOB, HLA-DPA1, HLA-DPB1, HLA-DQA1, HLA-DQB1, HOPX, HPD, HPGD, HRG, HS6ST2, ID1, IDO1, IFI16, IFI44L, IGK, IGLL1, IGSF11, IGSF6, IL10RA, IL2RB, IL7R, IRF1, IRF8, ISG20, ITGAM, ITGB2, ITK, ITLN1, IYD, JAML, JCHAIN, KCNN2, KCNT2, KHK, KLK1, KLRB1, KLRK1, KMO, KNG1, LAMP3, LAPTM5, LCK, LCN2, LCP1, LDHD, LEAP2, LPA, LST1, LTF, LY86, LY96, LYZ, MAFF, MAP7, MAPT, MARCKS, MCUB, MIOX, MME, MMP7, MNDA, MPEG1, MRC1, MRO, MS4A4A, MS4A6A, MS4A7, MTTP, MX2, MYH8, MYO1F, NCF2, NCF4, NECAB2, NFATC2, NFKBIZ, NKG7, NLRC3, NLRC5, NNMT, NPR3, OTOGL, P2RY13, PAH, PBLD, PCK2, PHLDA2, PIPOX, PLA2G12B, PLAC8, PLEK, PLG, PLPPR1, PLTP, PM20D1, PNPLA3, POU2AF1, PPP1R18, PRNP, PRODH2, PROM1, PROZ, PSAT1, PSMB9, PTGER3, PTPRC, PVALB, PVRIG, PXDN, PYCARD, QPCT, RAB11FIP3, RAC2, RALYL, RARRES1, RASD1, RASSF2, RDH12, REG1A, RGS1, RGS19, RHCG, RNASE6, RNF186, RTP4, SACK1D, SAMHD1, SAMSN1, SASH3, SELL, SERPINA3, SERPINA6, SERPINB9, SERPING1, SFN, SFXN2, SLA, SLAMF8, SLC10A2, SLC12A3, SLC16A10, SLC1A3, SLC22A6, SLC22A8, SLC23A1, SLC23A3, SLC2A5, SLC34A1, SLC34A2, SLC39A5, SLC4A1, SLC51A, SLC51B, SLC5A10, SLC5A11, SLC5A12, SLC6A19, SLC7A13, SLC7A9, SLPI, SORD, SOST, SOX9, SPON2, STAB1, STAT4, SUSD2, TAP1, TCIRG1, TFPI2, THBS2, THEMIS2, TIMP1, TLN2, TM4SF5, TMEM174, TMEM207, TMPRSS4, TNFAIP3, TNFRSF17, TNFRSF1B, TNFSF13B, TPBG, TRIM22, TRIM50, TUBAL3, TYROBP, TYRP1, UBE2QL1, UGT1A8, UMOD, UPP2, VCAN, VSIG4, XCL1, XPNPEP2, ZGPAT, ZYG11A
